Source: Rummagene, which extracts columns of genes from supplementary tables. Genes are given as human symbols even where the study used another organism, and not in the table's order.

Genes (10): CCL5 CXCL10 CXCL9 IL13 IL17A IL1RN IL2 IL3 IL4 VEGFA
Column: v1.xml-Table_2-Unnamed_0

Paper: PMC3777559
